Paper: PMC12239966
Gene lists read by software from the paper's tables and supplementary files (Rummagene). Names were converted to human gene symbols, whatever the organism studied; row order is not kept.

Column: sciadv.adu1561_sm.pdf-2-Gene
Genes (5): CCR5 IFNAR1 PTPRC RAG2 TCF7
